Paper: PMC10858168
Gene lists read by software from the paper's tables and supplementary files (Rummagene). Names were converted to human gene symbols, whatever the organism studied; row order is not kept.

Column: 41419_2024_6511_MOESM3_ESM.docx-0-Gene
Genes (7): ACTB GDAP1 INF2 MFF MFN2 OPA1 STAT3
